Paper: PMC9616576
Source: Rummagene, which extracts columns of genes from supplementary tables. Genes are given as human symbols even where the study used another organism, and not in the table's order.

Column: supplementary_tables_hmg_rev1_ddac069.xlsx-Supplementary_Table_2-Unnamed_1
Caption: other factors (BMI, smoking, and physical activity), all using European subjects (details are in **Supplementary Material, Table S1**)  Click here for additional data file
Genes (12): ABCB5, CD151, CD63, ERBB2, FGF2, HSPA1A, ICAM1, ITGA7, ITGA9, ITGB3, ITGB8, VEGFA
